Paper: PMC8452092 (part 3 of 3)
Gene lists read by software from the paper's tables and supplementary files (Rummagene). Names were converted to human gene symbols, whatever the organism studied; row order is not kept.

Column: media-3.xlsx-Table_S2E-Table_S2E_Synthetic_lethal_pairs_for_single_cell_in_vivo_epithelial_cells_data
Genes (121): ADAM9, AGR2, AGR3, ANG, ATF4, C16orf89, C6, CAPSL, CCDC17, CCDC33, CCL15, CCL3, CCL4, CD164L2, CD59, CD63, CD68, CENPM, CES1, CFAP144, CFAP276, CFAP90, CHMP2A, CIMIP1, CST6, CXCL16, DNAH5, DPCD, DPY30, DSTN, DYDC2, ECRG4, EFCAB10, EFHC1, FABP6, FCER1G, FGF14, FOLR1, FXYD1, FXYD3, GDF15, GET1, GSTA1, GSTA2, GSTP1, HERC6, HOATZ, HOPX, HSD17B13, HSP90AA1, HSPA6, IFI27, IFI30, IFI44L, IFIH1, IFIT1, IFIT3, IFT25, IFT57, IGFBP5, IK, ITGB8, JUNB, JUND, JUP, KCTD12, KLF5, LAPTM4A, LPCAT4, LRRIQ1, LXN, MAFB, METRN, MGST3, MLF1, MNS1, MORN5, MRPS24, MSMB, NFKBIA, NME5, NQO1, OSCP1, PACRG, PARP14, PARP9, PDLIM4, PLAAT2, PROM1, RAB11FIP1, RIGI, ROPN1L, RPL13A, RSAD2, RSPH1, RSPH9, RUVBL1, SCGB1A1, SEC14L3, SERPINB2, SGK1, SHFL, SLC3A2, SNTN, SPA17, STAT1, STOML3, TAP1, TEKT1, TFF3, TMEM59, TMEM67, TMT1A, TNFSF10, TRIP13, TSPAN19, TSPAN8, TUSC3, WDR54, XAF1, YIPF4

Column: media-3.xlsx-Table_S2E-Unnamed_1
Genes (2151): AAGAB, AANAT, AARSD1, AATF, ABCB11, ABCG4, ABHD12, ABHD13, ABHD2, ABHD5, ABL1, ABL2, ABRAXAS2, ACADL, ACBD6, ACIN1, ACOT7, ACOT8, ACOX2, ACP2, ACP4, ACSF3, ACSL1, ACSL5, ACSM5, ACSS1, ACSS2, ACTR5, ACTR8, ACVRL1, ADAM30, ADAMTS12, ADAMTS14, ADAMTS3, ADAMTS4, ADAMTS5, ADAMTSL4, ADAMTSL5, ADAR, ADCK5, ADCY3, ADGRD1, ADIPOR1, ADISSP, ADNP, ADNP2, ADRA2B, ADRM1, AEBP1, AFDN, AGAP3, AGFG1, AGK, AGPAT4, AGRN, AHCTF1, AHSG, AIMP2, AIP, AIRIM, AJUBA, AK3, AKAP13, AKIP1, AKIRIN1, AKR1C2, AKT1S1, ALAS1, ALDH8A1, ALG2, ALG3, ALKBH2, ALKBH8, ALOXE3, AMN1, AMPD1, ANAPC7, ANKAR, ANKRD13A, ANKRD13B, ANKRD13D, ANKRD17, ANKRD27, ANKRD29, ANKRD35, ANKRD44, ANKS6, ANLN, ANO8, ANP32B, ANXA3, AP5S1, APC2, APCDD1L, APCS, APEX2, APH1A, APOA2, APOH, APOL6, AQP4, ARFGAP1, ARG2, ARHGAP1, ARHGAP11A, ARHGAP11B, ARHGAP17, ARHGAP31, ARHGAP39, ARHGEF16, ARID1A, ARID1B, ARID3A, ARID4B, ARMC9, ARTN, ARV1, ASAP3, ASB10, ASB5, ASCC1, ASPM, ASPSCR1, ASXL1, ATAD5, ATF3, ATF7, ATG2A, ATG9A, ATOSB, ATP2B3, ATP5F1E, ATP5IF1, ATP5MF, ATP6AP1, ATXN2, ATXN2L, ATXN7L2, ATXN7L3, AUNIP, AUP1, AURKAIP1, AVEN, AVP, AXL, AZGP1, B3GALNT2, B3GAT3, B3GNT4, B3GNT5, B3GNT8, B4GALT3, BACE1, BACH1, BAK1, BAZ2B, BCAS1, BCL10, BCL2L12, BCL6, BCL7C, BCL9L, BCO2, BDKRB1, BEGAIN, BEND3, BEST2, BLM, BMPR1A, BMS1, BNIPL, BORCS5, BPHL, BRCA1, BRD4, BRI3BP, BRIP1, BRMS1, BRPF1, BSG, BTBD10, BTK, BUB1, BUB1B, BZW2, C10orf120, C11orf42, C14orf93, C15orf62, C17orf75, C17orf78, C1GALT1, C1QBP, C1QL1, C1QL4, C1orf35, C22orf23, C2CD2, C3orf70, C4BPB, C5orf34, C6, C7, C8orf76, C9, CABLES2, CABP5, CACNA1S, CACYBP, CAGE1, CALCB, CALCRL, CALD1, CAMK1D, CAMK2D, CAMKK1, CAPN7, CARD6, CASC3, CASP14, CASP2, CASP8AP2, CATSPER1, CAV2, CBL, CBLB, CBR1, CBX2, CBX3, CBX8, CCAR1, CCDC112, CCDC167, CCDC34, CCDC59, CCDC77, CCHCR1, CCL28, CCN5, CCNA2, CCND3, CCNE1, CCNF, CCNK, CCNL2, CCSAP, CD151, CD163L1, CD1C, CD200, CD248, CD274, CD36, CD55, CD72, CD81, CD93, CDAN1, CDC25A, CDC25B, CDC25C, CDC40, CDC42BPB, CDC45, CDC6, CDC7, CDCA3, CDCA4, CDCA5, CDCA7, CDCA8, CDH15, CDH24, CDH3, CDH6, CDIN1, CDK15, CDK2AP1, CDKN3, CDT1, CEBPB, CELF2, CELF3, CENPE, CENPH, CENPK, CENPL, CENPM, CENPO, CENPU, CENPW, CEP135, CEP152, CEP250, CEP295, CEP55, CEP57L1, CEP63, CEP76, CEP83, CEP95, CEPT1, CFAP119, CFAP144, CFAP45, CFAP90, CFD, CFHR1, CFHR4, CFL1, CFL2, CFTR, CGB1, CHAC1, CHAC2, CHAF1A, CHCHD1, CHCHD3, CHCHD5, CHCT1, CHD5, CHD8, CHDH, CHIA, CHKA, CHM, CHML, CHMP2B, CHODL, CHRM2, CHRM3, CHRNA1, CHRNA5, CHRNB4, CHRNG, CHTF18, CHTOP, CIDEA, CIP2A, CIT, CKAP2, CKAP2L, CLCN3, CLDN17, CLDN22, CLDN6, CLEC16A, CLNK, CLOCK, CLRN1, CLSPN, CLTA, CMA1, CMAS, CMSS1, CMTM3, CNN1, CNN3, CNNM4, CNST, COASY, COG8, COL10A1, COL14A1, COL1A2, COL20A1, COL4A1, COL5A2, COL5A3, COL6A3, COL7A1, COMMD4, COMMD5, COMMD7, COQ10B, CORO1B, CORO2B, COX7B2, CPA3, CPA4, CPB1, CPM, CPN2, CPNE1, CPSF6, CPSF7, CPT2, CPZ, CRCP, CREB1, CREB5, CRISP2, CRISP3, CRMP1, CRPPA, CRTC2, CRYBA2, CRYBG2, CRYZ, CS, CSNK1A1, CSPP1, CSRP3, CST11, CST3, CSTF2, CSTL1, CT45A3, CT45A5, CTTN, CTXN1, CUL3, CYB561, CYB5A, CYB5R3, CYP11B1, CYP1A1, CYP1A2, CYP20A1, CYP26B1, CYP27B1, CYP2C18, CYP2C19, CYP2C8, CYP2U1, CYP4A11, CYP4A22, CYP4F12, CYP4F22, CYP4V2, CYP4X1, CYTH1, CYTH4, CZIB, DACT1, DAGLB, DAP3, DBF4, DBF4B, DBNL, DBT, DBX1, DCAF17, DCAF4L2, DCAF8L1, DCLK1, DCLK2, DCLRE1B, DCST1, DCSTAMP, DCTN1, DCTN2, DCTPP1, DCUN1D3, DDIAS, DDIT4, DDRGK1, DDX24, DDX25, DEDD, DEFB123, DEK, DENND4B, DEPDC1, DEPDC1B, DEPP1, DFFA, DGKE, DGKQ, DHDDS, DHRS13, DHRS3, DHRS7C, DHRS9, DIABLO, DIAPH3, DIDO1, DIPK2B, DKK4, DLG5, DLGAP5, DLL3, DLX1, DLX2, DLX4, DMAC2, DMBX1, DMRT1, DMWD, DNAAF11, DNAJB11, DNAJB2, DNAJB4, DNAJC25, DNAJC27, DNAJC5G, DNASE1, DNMT1, DNMT3B, DNTTIP1, DOCK10, DOCK6, DONSON, DPF1, DPP10, DPP6, DPP8, DPPA5, DPY30, DPYSL2, DRC8, DRD3, DSCC1, DSG4, DSN1, DTL, DTX3L, DUSP18, DUSP22, DUSP26, DUSP29, DUSP3, DUSP9, DVL3, DYNC1LI2, E2F1, E2F2, E2F3, E2F7, E2F8, ECE2, EDEM1, EED, EEF1E1, EFHD1, EFNA1, EFNA2, EFNA3, EFNA4, EFR3A, EFR3B, EHBP1, EHD4, EI24, EIF1AD, EIF2AK1, EIF2AK2, EIF2B3, EIF3B, EIF4EBP1, EIF4G1, EIF4G2, EIF4H, EIPR1, ELAC2, ELF1, ELF5, ELK1, EMC1, EME1, EME2, ENGASE, ENPP6, ENTPD4, ENTR1, ENTREP3, EP400, EPB41L1, EPGN, EPHA10, EPHA2, EPHA5, EPHA7, EPHA8, EPHB2, EPS8L1, ERAL1, ERBB4, EREG, ERF, ERI1, ERN1, ERP44, ESF1, ESPL1, ETNPPL, ETV1, ETV5, EVI5, EVPL, EXO1, EXOC6B, EXOSC10, EXOSC5, EXT1, EYA3, F13A1, F13B, F2R, FADD, FAF1, FAM110A, FAM151B, FAM161A, FAM162A, FAM168B, FAM171A2, FAM222B, FAM234A, FAM241B, FAM25A, FAM53A, FANCA, FANCB, FANCC, FANCE, FANCG, FANCI, FASLG, FASTK, FBXL13, FBXL19, FBXO41, FBXO6, FBXO8, FCGR3A, FCRL1, FEM1B, FER1L6, FERD3L, FGD2, FGD4, FGF10, FGF21, FGF4, FGF8, FGFR1, FGFRL1, FGR, FHIP1A, FIGN, FIP1L1, FIRRM, FIZ1, FKBP7, FLAD1, FLNC, FNDC4, FOXH1, FOXJ2, FOXK1, FOXM1, FOXN4, FOXP2, FOXS1, FRMD8, FSHR, FSTL1, FTL, FUS, FXYD5, FYN, FZD1, FZD6, G3BP2, G6PC2, GABPB2, GABRA6, GABRR2, GADD45B, GAL3ST4, GALK1, GAP43, GATA2, GATA5, GATAD2A, GATC, GBX1, GBX2, GCC1, GCN1, GDF2, GET4, GFI1B, GFRA4, GGA3, GGCX, GGH, GHSR, GIT1, GJA10, GJB3, GJD2, GLE1, GLI1, GLI3, GLTP, GMEB1, GMEB2, GMFG, GMNN, GMPR, GNAL, GNG3, GNGT1, GNPAT, GOLGA6C, GOPC, GORASP2, GPATCH2, GPATCH3, GPATCH4, GPR137B, GPR141, GPR153, GPR156, GPR157, GPR161, GPR32, GPR37, GPR39, GPR4, GPR50, GPR63, GPRC5A, GPRIN1, GRHL3, GRINA, GRK5, GRM3, GRP, GSG1, GSN, GSTA3, GSTCD, GSTM5, GSTP1, GSX2, GTF2E1, GTF2IRD1, GTF3C5, GTPBP8, GUCA2A, H1-1, H1-3, H1-4, H1-5, H2AZ2, H4C7, H6PD, HACD1, HACE1, HADH, HADHB, HAS2, HAUS2, HAUS5, HAUS7, HCFC1, HCN1, HCN2, HDAC7, HDC, HDGF, HEATR6, HEPHL1, HERC3, HERPUD2, HEY1, HGF, HHIPL2, HIC2, HIP1, HIVEP1, HIVEP2, HJV, HK1, HLTF, HLX, HM13, HMG20B, HMGXB3, HMMR, HNRNPAB, HNRNPC, HNRNPH1, HNRNPK, HNRNPL, HNRNPUL1, HNRNPUL2, HOXA1, HOXA11, HOXA5, HOXA6, HOXA7, HOXB13, HOXB9, HOXC13, HOXC5, HOXD11, HOXD13, HP1BP3, HPGD, HPR, HRH1, HRH2, HRH3, HROB, HSD17B11, HSD17B12, HSD17B13, HSF1, HSPB1, HSPB6, HSPB7, HSPBP1, HTR1A, HTR2B, HTR2C, HTR3B, HTRA1, HTT, IER5, IFIH1, IFNA10, IFNA7, IFNK, IGF2BP2, IGF2BP3, IGF2R, IGFBP6, IGLON5, IGSF3, IGSF8, IGSF9, IKBKB, IL17RA, IL1B, IL1RAP, IL20RB, IL2RA, IL36A, IL36B, IL36G, IL36RN, IL38, ILDR2, IMMT, INCENP, INO80D, INPP5B, INPPL1, INSIG1, INSM2, INTS13, INTS4, INTS8, IPO13, IPO4, IQGAP1, IQGAP3, IRAK1, IRX4, ISG20L2, ISL2, ITGAM, ITPKA, ITPR3, ITPRID2, ITPRIPL1, JADE1, JADE3, JMJD1C, KALRN, KANSL2, KAT2B, KAT6A, KCNH5, KCNIP3, KCNIP4, KCNJ13, KCNK15, KCNK16, KDM3A, KDM5C, KDSR, KHDRBS3, KHSRP, KIAA0319L, KIAA1549, KIF14, KIF1B, KIF1C, KIF20B, KIF23, KIF24, KIF4B, KIF5C, KIFAP3, KLF10, KLF11, KLF12, KLF3, KLF6, KLHDC9, KLHL27, KLK15, KMT2C, KMT5A, KMT5C, KNSTRN, KNTC1, KPTN, KREMEN2, KRT15, KRT16, KRT31, KRT35, KRT75, KRT78, KRT8, KRT9, KTN1, LACTB, LALBA, LAMB1, LAMP2, LAPTM4B, LARP4B, LAT2, LATS2, LCN1, LCOR, LCP1, LCT, LDAH, LDHAL6A, LDLR, LEFTY2, LEMD2, LENEP, LEPROT, LGTN, LHFPL3, LHPP, LHX2, LIG3, LIMK1, LIN28A, LIN28B, LIN9, LIPA, LIPH, LIPJ, LIPN, LLGL1, LMBR1L, LMLN, LMNA, LMNB1, LMNB2, LMO7, LMOD2, LONRF2, LOXL3, LPAR2, LPCAT1, LPIN1, LPIN2, LPP, LRCH3, LRCH4, LRFN4, LRP10, LRR1, LRRC14B, LRRC23, LRRC28, LRRC31, LRRC32, LRRC42, LRSAM1, LTAP1, LTBP1, LTBP2, LTO1, LY6E, LYPD4, LYZL1, LYZL2, LZTS1, MAD2L2, MAFF, MAGEA10, MAGEA11, MAGEA12, MAGEA2, MAGEA4, MAGEA6, MAGEB1, MAGEB3, MAGEC2, MAJIN, MAK, MAN1A1, MAN1A2, MAN1C1, MAP1LC3B, MAP2K3, MAP2K4, MAP3K3, MAP3K6, MAP3K8, MAP4K2, MAP4K4, MAP4K5, MAPK10, MAPK1IP1L, MAPK4, MAPRE2, MARK2, MAST2, MASTL, MATCAP1, MATK, MATN3, MAZ, MBD3, MBL2, MBOAT7, MBTPS1, MCHR2, MCL1, MCM10, MCM8, MCRS1, MDC1, MDGA2, ME3, MED1, MED24, MED8, MEF2C, MEIS1, MEIS2, MELTF, MEN1, MERTK, METRN, METTL14, METTL17, MEX3D, MFAP3, MFHAS1, MGA, MGME1, MGMT, MGST3, MICALL1, MIEN1, MIER2, MIIP, MKI67, MKKS, MLF2, MLKL, MLLT11, MMAB, MMACHC, MMD2, MMP11, MMP19, MMP23B, MMP26, MMP8, MMP9, MMS19, MNT, MOGAT1, MOGAT2, MPG, MPHOSPH6, MPHOSPH8, MPP1, MRC2, MRGBP, MRM1, MROH2B, MRPL12, MRPL16, MRPL18, MRPL21, MRPL24, MRPL27, MRPL35, MRPL37, MRPL44, MRPL47, MRPL49, MRPL51, MRPL52, MRPL58, MRPL9, MRPS10, MRPS17, MRPS26, MRPS34, MRPS9, MRRF, MS4A6E, MSGN1, MSRA, MT4, MTBP, MTERF3, MTG2, MTMR4, MTMR6, MTMR9, MTRF1L, MTX1, MUL1, MUSK, MUTYH, MXD1, MYBBP1A, MYBL2, MYBPH, MYC, MYH11, MYH2, MYL2, MYL3, MYL6B, MYO1C, MYO1D, MYO5A, MYO5C, MYOC, MYSM1, MYT1L, NAA25, NAA40, NABP2, NACC1, NAIF1, NANP, NARF, NASP, NBEAL1, NCAPD2, NCAPD3, NCAPG, NCAPG2, NCAPH, NCDN, NCOA3, NCOA6, NCSTN, NDC1, NDC80, NDUFA9, NDUFAF2, NDUFAF4, NDUFB2, NECAB3, NEIL3, NEK11, NELFA, NELFE, NELL1, NES, NEU2, NEU3, NEUROD4, NEUROG2, NFAT5, NFATC2, NGB, NGDN, NIBAN1, NID1, NIFK, NKAIN3, NKIRAS2, NLGN3, NLGN4X, NMNAT1, NOB1, NOL11, NOL6, NOL7, NOM1, NOMO1, NONO, NOP14, NOP16, NOS1AP, NOTCH2, NOTCH3, NOTO, NPAS2, NPBWR2, NPHP4, NPM3, NPR1, NR1H2, NR2E1, NR6A1, NRBF2, NRM, NSMCE2, NSUN4, NSUN5, NT5C, NT5C3A, NT5C3B, NT5DC2, NT5DC3, NTAN1, NTN3, NTNG1, NTSR2, NUCLEOLIN, NUDT14, NUDT15, NUFIP2, NUP107, NUP188, NUP214, NUP37, NUP42, NUP85, NUP98, NUS1, NUSAP1, OC90, OCA2, ODF2, OGFOD1, OIP5, OLFML2B, OLIG3, OPALIN, OPN4, OPRD1, OR10A5, OR10R2, OR11A1, OR11H12, OR11L1, OR13G1, OR14A16, OR14I1, OR1C1, OR1E2, OR1F1, OR2A25, OR2A5, OR2AK2, OR2B11, OR2H2, OR2K2, OR2L3, OR2L8, OR2M2, OR2M4, OR2T3, OR2T33, OR2T35, OR2T8, OR4D1, OR4D6, OR4M2, OR51D1, OR51Q1, OR52K2, OR52N2, OR52W1, OR56A3, OR5K1, OR6F1, OR6N1, OR6V1, OR8A1, OR8B12, OR8B2, OR8B3, OR8D1, OR8D2, OR9A2, ORC1, ORC6, OSBPL1A, OSER1, OSR1, OSTN, OTP, OTUD3, OTULIN, OVOL1, P2RX7, P2RY4, PA2G4, PACC1, PAFAH1B2, PAFAH1B3, PAG1, PAK1IP1, PALB2, PANX1, PANX3, PAPPA2, PAPSS2, PARD3B, PARD6B, PARP9, PARPBP, PARVB, PAX3, PBK, PCBP1, PCBP3, PCCA, PCDH12, PCDHA11, PCDHA12, PCDHB2, PCDHB5, PCDHGA3, PCDHGA8, PCDHGB2, PCGF2, PCLAF, PCNP, PCYOX1L, PCYT1B, PDAP1, PDC, PDCD11, PDCD1LG2, PDCD2L, PDCD7, PDCL2, PDE1A, PDE1B, PDE4D, PDE7B, PDGFRB, PDP2, PDRG1, PDZD8, PEDS1, PENK, PEX14, PFKFB3, PFN3, PGAP1, PGAP6, PGBD3, PHACTR3, PHF19, PHKA1, PHLDA2, PICALM, PIDD1, PIGO, PIGT, PIH1D1, PIK3C3, PIK3CG, PIK3R2, PIM1, PIM3, PIP4K2C, PITPNM1, PITX1, PITX3, PKHD1L1, PKNOX2, PKP3, PLA2G2E, PLA2G2F, PLAU, PLBD2, PLCB3, PLCD1, PLCD3, PLCD4, PLCG2, PLCL1, PLCL2, PLD6, PLEC, PLEK, PLEKHG2, PLEKHO1, PLK4, PLOD2, PLOD3, PLPBP, PLPP3, PLS3, PLXNA3, PNLIPRP3, PNPLA5, PODN, PODXL2, POGK, POGLUT2, POLA2, POLE2, POLG2, POLQ, POLR1F, POLR3E, POLR3G, POMP, POP1, POR, POU3F2, POU3F3, PPARD, PPARGC1B, PPDPFL, PPFIA1, PPFIA4, PPM1K, PPM1M, PPP1R3A, PPP1R42, PPRC1, PPTC7, PRC1, PRDM15, PRDM6, PRDM7, PRDM9, PREP, PRICKLE3, PRKAR1A, PRKAR2A, PRKCB, PRKCE, PRKCH, PRKD1, PRKD3, PRKG1, PRKG2, PRMT2IP, PRPF18, PRPF3, PRPF38B, PRR11, PRR14, PRR19, PRRC2A, PRSS37, PRSS8, PRTG, PSKH1, PSMG1, PSMG3, PSPN, PSRC1, PTCD1, PTCHD4, PTDSS1, PTGDS, PTGFR, PTGR1, PTH2, PTHLH, PTK6, PTPN12, PTPN14, PTPRE, PTTG1, PTX3, PUM1, PUM3, PVR, PWWP2B, PXDN, PYCR3, PYGO2, PYM1, QSER1, QSOX2, RAB27A, RAB33B, RAB40A, RAB5B, RAB5IF, RABGAP1, RABGAP1L, RABIF, RABL6, RACGAP1, RAD51AP1, RAD54B, RAD9A, RADIL, RAET1L, RAF1, RALBP1, RALY, RAP1GAP2, RAPGEFL1, RASD1, RASGRP3, RASL10A, RASSF3, RASSF7, RAX, RB1CC1, RBM12B, RBM14, RBM15, RBM19, RBM24, RBM25, RBM26, RBM28, RBM4, RBMS3, RBP2, RCBTB2, RCC1, RCC2, RCCD1, RCE1, RCOR1, RCOR2, RDH16, RDH8, RDM1, RECQL4, REEP1, REEP4, REG3G, RELA, REPIN1, REST, RETREG1, RETREG2, RFWD3, RFX5, RGPD3, RGPD8, RGS16, RGS18, RGS19, RGS2, RGS4, RHOBTB1, RHOBTB2, RHOBTB3, RHPN1, RICTOR, RIMS2, RIN1, RIPK2, RLBP1, RLF, RLN1, RMI2, RNASE12, RNF10, RNF11, RNF115, RNF122, RNF133, RNF135, RNF144B, RNF167, RNF222, RNF24, RNF26, RNF32, RNF39, RNF40, RNFT2, RNGTT, RNPS1, ROCK2, ROPN1L, ROR2, RPA3, RPAP1, RPN1, RPN2, RPP21, RPP25, RPP40, RPRD1B, RPS6KA6, RPS6KC1, RRAD, RRBP1, RREB1, RRP15, RSPO2, RTBDN, RTEL1, RTF2, RTN4, RUBCN, RUMY1, RUMY2, RUMY4, RUSC1, RUSF1, RXFP3, S100A11, S100A12, S100A13, S100A14, S100A3, S100A9, SAAL1, SAC3D1, SACK1B, SACK1D, SACK1G, SACK1H, SACM1L, SAFB, SALL4, SAMD9, SAMD9L, SAMHD1, SAP130, SAP18, SARAF, SART1, SASS6, SBF2, SBNO1, SCAMP3, SCARF2, SCN3B, SCN7A, SCNM1, SCRIB, SCYL3, SDC4, SDR9C7, SEC14L1, SEC14L3, SEC24B, SEL1L, SELENOH, SELL, SEMA3D, SEMA3E, SEMA4F, SEMA5B, SENP2, SENP7, SERINC1, SERINC3, SERPINB13, SERPINB2, SERPINE1, SERPINI2, SERTAD2, SETD1A, SF3A1, SFPQ, SGCE, SGO2, SH2B2, SH2D2A, SH2D5, SH2D6, SH3BP1, SH3PXD2B, SH3TC2, SHARPIN, SHCBP1, SI, SIK1, SIK2, SIMC1, SIPA1, SIX4, SIX5, SKA1, SKA3, SKAP2, SKI, SKIL, SKP2, SLAMF1, SLAMF8, SLBP, SLC10A5, SLC11A1, SLC12A6, SLC12A8, SLC13A1, SLC15A1, SLC16A1, SLC19A1, SLC19A2, SLC1A5, SLC20A1, SLC20A2, SLC24A4, SLC25A18, SLC25A20, SLC25A25, SLC25A30, SLC26A3, SLC26A4, SLC26A5, SLC27A1, SLC27A5, SLC29A2, SLC2A9, SLC30A10, SLC30A2, SLC30A4, SLC30A8, SLC33A2, SLC35A1, SLC35C1, SLC35D1, SLC35D2, SLC35D4, SLC35F1, SLC37A3, SLC38A7, SLC39A1, SLC39A12, SLC39A14, SLC3A2, SLC4A2, SLC4A3, SLC50A1, SLC52A2, SLC5A6, SLC66A1, SLC67A2, SLC6A14, SLC7A1, SLC7A2, SLC7A3, SLC7A4, SLC7A6OS, SLC9C2, SLCO4A1, SLCO6A1, SLF2, SLITRK2, SLPI, SLX4, SLX4IP, SLX9, SMAP2, SMCR8, SMG5, SMG7, SMN1, SMNDC1, SNAI1, SNAP47, SNRK, SNRNP35, SNRNP48, SNRPN, SNX10, SNX8, SOCS7, SOX11, SOX12, SP4, SP8, SPACA1, SPAG5, SPATA17, SPATA2, SPATA46, SPC24, SPC25, SPCS3, SPDL1, SPDYC, SPEF2, SPEN, SPIN4, SPINK7, SPIRE2, SPNS1, SPON1, SPRR1A, SPRR1B, SPSB2, SPTA1, SQLE, SRBD1, SRCAP, SRF, SRGAP2, SRPRA, SRRM1, SRRM2, SRSF10, SRSF8, SSBP1, SSC4D, SSMEM1, SSR1, SSR2, ST3GAL1, ST6GAL1, ST8SIA6, STAT1, STAU1, STEAP3, STEAP4, STIL, STK11IP, STK32B, STK35, STK40, STMN1, STOM, STOML3, STPG4, STRN4, STX12, STX7, STXBP1, STXBP3, SULT1A3, SUMF2, SURF6, SUV39H2, SV2B, SWAP70, SWT1, SYCE2, SYF2, SYNCRIP, SYNGR4, SYNJ1, TAC1, TACC3, TACO1, TAF15, TAF1A, TAF1L, TAF3, TAF4, TAGLN, TAGLN2, TAOK1, TAOK3, TARBP1, TARBP2, TARS1, TAS2R3, TAS2R38, TAS2R9, TBC1D10B, TBC1D10C, TBC1D22A, TBCE, TBCEL, TBR1, TCAP, TCF19, TCF20, TCF23, TCF3, TCFL5, TCHP, TDRD7, TEAD3, TEAD4, TEDC1, TEDC2, TELO2, TEP1, TESMIN, TET1, TEX13A, TEX30, TFAM, TFAP2A, TFB2M, TFEC, TFG, TGFB1, TGIF2, TGM2, TGOLN2, TGS1, THADA, THAP8, THBS2, THOC5, THOC6, TICRR, TIMCC, TIMELESS, TIMM29, TIPIN, TLE4, TLR6, TLR9, TM4SF18, TM4SF19, TMBIM1, TMED10, TMED5, TMEFF2, TMEM109, TMEM11, TMEM119, TMEM132A, TMEM154, TMEM183A, TMEM212, TMEM63B, TMEM63C, TMEM67, TMEM69, TMEM79, TMEM81, TMEM9, TMEM94, TMEM97, TMOD3, TMPRSS11B, TMPRSS11F, TMPRSS2, TMSB10, TMTC2, TNNI2, TNR, TOMM22, TOMM34, TOMM5, TONSL, TOR1AIP2, TOR2A, TPD52L2, TPM3, TPM4, TPO, TPR, TPT1, TPX2, TRAF2, TRAPPC14, TREM1, TRHR, TRIB3, TRIM11, TRIM27, TRIM28, TRIM44, TRIM45, TRIM49, TRIM56, TRIM67, TRIM71, TRIP13, TRIP4, TRMT6, TROAP, TRPC4AP, TSC22D2, TSLIG2, TSPAN17, TSPAN31, TSPAN8, TSPYL6, TSSC4, TTC14, TTC31, TTC4, TTC7A, TTF2, TTK, TTLL12, TTPAL, TUBB6, TUFT1, TULP1, TVP23B, TWIST1, TXK, TYRO3, UBAP2L, UBE2O, UBE2Q1, UBE3A, UBE4A, UBE4B, UBFD1, UBIAD1, UBQLN4, UBR4, UBXN2A, UBXN2B, UBXN8, UCP1, UHRF1, ULBP2, ULBP3, UNC45A, UNC5D, UNC93B1, UNK, UPF3B, UPP1, URB2, USP1, USP2, USP22, USP24, USP35, USP36, USP4, USP43, USP45, USP49, USP54, UTP14A, UTP18, UTP4, UTP6, VAMP2, VAMP3, VARS1, VAT1L, VAX1, VCF1, VGLL2, VIRMA, VKORC1L1, VPS11, VPS26C, VPS36, VPS53, VPS72, VRK2, VSIG8, VSTM2A, VSX1, VTA1, VTI1B, VWF, WDFY2, WDHD1, WDR33, WDR4, WDR48, WDR62, WDR64, WDR77, WDR90, WFDC9, WNT9A, WWC1, XKR4, XKR7, XKR9, XPNPEP2, XPO6, XRCC2, XRCC3, XRCC6, YAP1, YBX1, YBX3, YEATS2, YRDC, YY1AP1, ZBTB17, ZBTB20, ZBTB45, ZBTB7B, ZC3H14, ZC3H18, ZC3H8, ZDHHC15, ZDHHC2, ZDHHC24, ZDHHC7, ZFHX4, ZFP64, ZIC2, ZNF114, ZNF133, ZNF138, ZNF202, ZNF212, ZNF296, ZNF334, ZNF341, ZNF343, ZNF365, ZNF426, ZNF436, ZNF467, ZNF473, ZNF485, ZNF488, ZNF496, ZNF497, ZNF501, ZNF511, ZNF526, ZNF532, ZNF544, ZNF556, ZNF572, ZNF579, ZNF593, ZNF598, ZNF628, ZNF629, ZNF646, ZNF668, ZNF672, ZNF687, ZNF695, ZNF696, ZNF7, ZNF707, ZNF716, ZNF768, ZNF775, ZNF777, ZNF845, ZNHIT3, ZNHIT6, ZP3, ZP4, ZPLD1, ZSCAN10, ZSCAN22, ZSWIM2, ZUP1, ZWILCH, ZYX

Column: media-3.xlsx-Table_S2F-Table_S2F_Unified_list_of_454_SL_partner_genes_supported_by_in_vitro_and_in_vivo_bulk_and_single_cell_data
Genes (451): AARSD1, ACP2, ADAMTS12, ADAMTS14, ADAMTS4, ADAMTSL5, ADISSP, ADRM1, AEBP1, AGK, AHSG, AIMP2, ANLN, ANP32B, APCS, APOH, ARHGAP11A, ARHGAP11B, ARHGAP39, ARTN, ASXL1, ATP13A2, ATP5MF, AUP1, AVEN, AXL, BAIAP2L1, BAK1, BCL7C, BEGAIN, BLM, BRI3, BRMS1, BSG, BUB1, BUB1B, BZW2, C1QB, C1QL4, C1orf35, C3orf22, C4BPB, C8orf76, CALCB, CASP2, CATSPER1, CBX3, CCDC59, CCNF, CD1C, CD81, CD93, CDC25B, CDC45, CDCA3, CDCA7, CDCA7L, CEBPB, CENPE, CENPM, CENPU, CEP55, CFAP90, CFD, CHAC1, CHCHD2, CHCHD3, CHD7, CHRNA5, CHST12, CHTF18, CHTOP, CIP2A, CLCN2, CLIC1, CMSS1, COL1A2, COL5A2, COL9A3, COX4I2, CPNE1, CPZ, CRYBA2, CST3, CT45A3, CT45A5, CTTN, CYBA, DACT1, DAGLB, DBNL, DCST1, DDRGK1, DEK, DENND3, DEPDC1, DEPP1, DGUOK, DIABLO, DLGAP5, DLX2, DLX4, DMAC2, DMRTA2, DNMT3B, DNTTIP1, DONSON, DPF1, DTL, DVL1, DVL3, E2F7, ECE2, EGLN2, EIF2AK1, EIF3B, EIF4G1, EIPR1, ELOVL1, EME1, ENTR1, EPPIN, EPS8L1, EREG, ERF, ESPL1, EXOSC5, FAM110A, FAM161A, FAM162A, FAM53A, FANCE, FBXL19, FBXO41, FCGR3A, FLAD1, FOXK1, FOXM1, FOXP4, FOXS1, FSHR, FZD6, GAL, GALK1, GDF2, GGCX, GGH, GINS1, GLI3, GLMN, GMEB2, GNAS, GPATCH4, GPR137, GPR141, GPR161, GPR37, GPR39, GRINA, GTF2E1, GTF2IRD1, H1-1, H1-3, H1-4, HAT1, HBQ1, HIP1, HLTF, HLX, HM13, HMMR, HNRNPAB, HNRNPH1, HOXA11, HOXC5, HRH1, HRH3, HSF1, HSPB1, HTATIP2, IGF2BP3, IGSF9, IL20RB, ILDR1, ILF2, IMMT, INPPL1, INTS13, INTS8, IQGAP3, IRAK1, ITGAM, KCNK15, KIF20A, KIF23, KIF4B, KLHDC9, KPTN, KRT75, LEMD2, LHB, LIMK1, LIN9, LIPH, LMNA, LMNB1, LMNB2, LOXL3, LPCAT1, LRCH4, LRFN4, LRWD1, LTBP2, MAD1L1, MAJIN, MAP3K10, MAST2, MATN3, MAZ, MBOAT7, MCM10, MED25, MED8, MEN1, MFSD2B, MGAT4B, MGMT, MGST3, MIX23, MMP11, MMP23B, MMP8, MRC2, MRGBP, MRPL14, MRPL18, MRPL24, MRPL37, MRPS10, MRPS22, MRPS26, MRPS5, MS4A6E, MSTO1, MTBP, MTERF3, MTG2, MYBL2, MYC, NAA40, NABP2, NANP, NCAPG, NCAPG2, NCAPH, NCOA6, NDC80, NDUFB4, NECAB3, NEIL3, NOL7, NOPCHAP1, NPBWR2, NPHS2, NPR2, NR1H2, NR1I3, NRBP2, NRM, NRSN2, NT5C3A, NTAN1, NUCLEOLIN, NUDT16, NUP107, NUP37, OC90, OIP5, OLFML2B, OR14A16, OR52N2, OR5C1, OTP, PAFAH1B3, PAK1IP1, PANX1, PARVB, PCBP1, PCLAF, PCYOX1L, PDRG1, PEDS1, PGAP6, PGLYRP3, PHACTR3, PHF19, PHLDA2, PIH1D1, PLEC, PLOD3, PLXNA3, POLA2, POLQ, POP1, POR, PPDPF, PPFIA4, PRDM6, PREB, PRKCSH, PROP1, PSMG1, PSMG3, PTCD1, PTDSS1, PTK6, PTTG1, PYGO2, QSOX2, RACGAP1, RADIL, RALY, RBBP8NL, RBM28, RCOR2, RELA, RGS16, RGS19, RIOX2, RMI2, RNF10, RNPEP, ROPN1L, RPN1, RPN2, RPP25, RPP40, RUSC1, RXFP3, S100A11, S100A13, S100A14, SAAL1, SACK1H, SAFB, SALL4, SART1, SASS6, SCAMP3, SCRIB, SDC4, SELL, SHARPIN, SIMC1, SKA1, SKA3, SLAMF8, SLC11A1, SLC17A9, SLC33A2, SLC35D2, SLC39A1, SLC39A12, SLC4A2, SLC4A3, SLC52A2, SLC5A6, SLC9C2, SLCO4A1, SLITRK2, SMG5, SNAI1, SNAP47, SNX8, SP8, SPATA2, SPC25, SPNS1, SRGAP2, SRRT, SSBP1, SSTR4, ST6GALNAC4, STAU1, STK31, STX1A, SULT1A3, SWAP70, SYNJ1, TAAR5, TAF1A, TAGLN2, TBCD, TBCE, TBL2, TBR1, TBX2, TCF19, TEAD4, TESMIN, THAP3, TIMCC, TIMELESS, TIPIN, TMEM132A, TMEM63B, TMEM67, TMEM69, TMSB10, TNK2, TOMM34, TOMM5, TONSL, TPD52L2, TPRKB, TPX2, TRAF2, TRIB3, TRIM11, TRIP13, TRMT6, TRPC4AP, TSC22D2, TTC4, TTK, TUB, TUFT1, UBQLN4, UHRF1, ULBP2, UNC93B1, UPP1, VKORC1, VPS72, WDR53, WDR62, XPO6, XRCC3, YBX1, YEATS2, ZNF133, ZNF341, ZNF365, ZNF444, ZNF512B, ZNF629, ZNF695, ZNF704, ZNF707, ZNF716, ZYX
